Paper: PMC7576165
Gene lists read by software from the paper's tables and supplementary files (Rummagene). Names were converted to human gene symbols, whatever the organism studied; row order is not kept.

Column: 41431_2020_Article_694.nxml--Gene
Caption: Twenty ICC genes robustly associated with HCM (ACTC**1**)  Variants identified in genome sequence data: candidate gene variants considered ‘highly likely’ or ‘likely’ pathogenicDSC2DSG2PKP2LMNAGLAMYBPC3MYL3MYH7TNNI3KCNH2KCNQ1SCN5A
Genes (12): DSC2 DSG2 GLA KCNH2 KCNQ1 LMNA MYBPC3 MYH7 MYL3 PKP2 SCN5A TNNI3
